Source: Rummagene, which extracts columns of genes from supplementary tables. Genes are given as human symbols even where the study used another organism, and not in the table's order.

Genes (5): IL10 IL4 IL6 CXCL8 IL2
Column: mmc1.pdf-0-Gene

Paper: PMC12272590
